Gene lists read by software from the paper's tables and supplementary files (Rummagene). Names were converted to human gene symbols, whatever the organism studied; row order is not kept.

Genes (13): ACTB ATP5F1B B2M CYC1 EIF4A2 GSK3B PPIA PUM1 RPL13 TBP TOP1 UBC UBE2D2
Column: srep37116.nxml--Gene_symbol
Caption: PFC and CB for all five groups ranged between 19.9 and 38.7 (Fig. 1, **Table 2**)  Mean raw Ct-values and standard deviations (SDs) for each disease group and controls in both the prefrontal cortex, and the cerebellumMeanACTBATP5BB2MPPIACYC1EIF4A2GADPHPUM1RPL13TBPTOP1UBCUBE2D2

Genes (12): ACTB ATP5F1B B2M CYC1 EIF4A2 PPIA PUM1 RPL13 TBP TOP1 UBC UBE2D2
Column: srep37116.nxml--Gene; srep37116-s2.xls-RefFinder_ranking_-_PFC-Comprehensive_ranking; srep37116-s2.xls-RefFinder_ranking_-_PFC-Unnamed_3; srep37116-s2.xls-RefFinder_ranking_-_PFC-Unnamed_5; srep37116-s2.xls-RefFinder_ranking_-_PFC-Unnamed_7; and 72 more

Genes (13): ACTB ATP5F1B B2M CYC1 EIF4A2 GAPDH PPIA PUM1 RPL13 TBP TOP1 UBC UBE2D2
Column: srep37116-s2.xls-RefFinder_ranking_-_PFC-Unnamed_51; srep37116-s2.xls-RefFinder_ranking_-_CB-Unnamed_49; srep37116-s2.xls-Ranking_-_PFC-Comprehensive_ranking; srep37116-s2.xls-Ranking_-_PFC-Unnamed_3; srep37116-s2.xls-Ranking_-_PFC-Unnamed_5; and 29 more
Caption: Supplementary Dataset 1

Paper: PMC5112547
